Paper: PMC10337278
Source: Rummagene, which extracts columns of genes from supplementary tables. Genes are given as human symbols even where the study used another organism, and not in the table's order.

Column: MGG3-11-e2176-s001.xlsx-Sheet1-CHCHD10
Caption: all the exons and their flanking sequences of 840 genes associated with myopathies (Table **S1**)  Table S1.Eight hundred and forty genes associated with myopathies  Click here for additional data file
Genes (825): AAAS, AARS1, AASS, ABAT, ABCA1, ABCD1, ABCD4, ABHD12, ABHD5, ACACA, ACAD8, ACAD9, ACADL, ACADM, ACADS, ACADSB, ACADVL, ACAT2, ACOX1, ACTA1, ACTG2, ACTL6B, ACVR1, ACY1, ADCY5, ADCY6, ADGRG6, ADK, ADSL, ADSS1, AGA, AGL, AGRN, AIFM1, AIRE, ALDH4A1, ALDH5A1, ALDH6A1, ALDOA, ALDOB, ALG1, ALG11, ALG12, ALG13, ALG14, ALG2, ALG3, ALG6, ALG8, ALG9, ALPL, ALS2, AMACR, AMPD1, AMT, ANG, ANO5, ANXA11, ARG1, ARHGEF10, ARL3, ARL6IP1, ARSA, ARSB, ASAH1, ASCC1, ASL, ASNS, ASPNAT, ASS1, ATIC, ATL1, ATL3, ATM, ATN1, ATP2A1, ATP5F1D, ATP5F1E, ATP6V1E1, ATP7A, ATP7B, ATPAF2, ATXN2, AUH, B3GALNT2, B3GNT2, B4GALT1, B4GAT1, BAG3, BCS1L, BICD2, BIN1, BOLA3, BRAT1, BSCL2, BTD, C19orf12, C9orf72, CA2, CACNA1A, CACNA1B, CACNA1C, CACNA1G, CACNA1S, CACNA2D2, CACNB2, CAPN3, CASQ1, CASQ2, CAV3, CAVIN1, CBS, CCDC78, CCDC88A, CCNF, CCT5, CFAP410, CFI, CFL2, CHAT, CHD3, CHKB, CHMP2B, CHN1, CHP1, CHRM3, CHRNA1, CHRNB1, CHRND, CHRNE, CHRNG, CLCN1, CLN3, CLN5, CLN6, CLN8, CLPB, CNBP, CNOT1, CNTN1, CNTNAP1, COA6, COA7, COA8, COG1, COG4, COG5, COG6, COG7, COG8, COL12A1, COL13A1, COL25A1, COL6A1, COL6A2, COL6A3, COL9A2, COL9A3, COLQ, COMP, COQ2, COQ4, COQ6, COQ7, COQ8A, COQ9, COX10, COX14, COX15, COX20, COX6A1, COX6B1, COX8A, CP, CPS1, CPT1A, CPT2, CRPPA, CRYAB, CSF1R, CTDP1, CTNS, CTSA, CTSD, CTSF, CUL4B, CYB5R3, CYC1, CYP2R1, D2HGDH, DAG1, DAO, DBH, DCAF8, DCTN1, DDC, DDOST, DECR1, DEGS1, DES, DGUOK, DHFR, DHH, DHPS, DHTKD1, DLAT, DLD, DMD, DMGDH, DMPK, DNA2, DNAJB2, DNAJB6, DNAJC12, DNAJC19, DNAJC3, DNAJC5, DNM2, DNMT1, DOK7, DOLK, DPAGT1, DPM1, DPM2, DPM3, DPYD, DPYS, DST, DYNC1H1, DYSF, ECEL1, ECHS1, ECM1, EFL1, EGR2, ELP1, EMD, ENO3, EPM2A, ERBB3, ERBB4, ERCC2, ERCC3, ETFA, ETFB, ETFDH, ETHE1, EXOSC3, EXOSC8, EXOSC9, EXTL3, FAH, FAM111B, FAR1, FASTKD2, FBLN5, FBN2, FBP1, FBXL4, FBXO11, FBXO38, FCSK, FGD4, FH, FHL1, FIG4, FKBP14, FKRP, FKTN, FLAD1, FLNA, FLNC, FLVCR1, FOXRED1, FUCA1, FUS, FUT8, FXR2, G6PC1, GAA, GABRA3, GALC, GALE, GALK1, GALNS, GALT, GAMT, GANC, GATM, GBE1, GCDH, GCLC, GCSH, GDAP1, GDAP2, GFER, GFM2, GFPT1, GJB1, GJB3, GK, GLA, GLB1, GLDC, GLDN, GLE1, GLRX5, GLT8D1, GLUL, GLYCTK, GM2A, GMPPB, GNAO1, GNB4, GNE, GNPTAB, GNS, GPD1L, GPHN, GPI, GRN, GSS, GTF2E2, GTF2H5, GUSB, GYG1, GYS1, GYS2, H1-4, H2AC11, HACD1, HADH, HADHA, HADHB, HAMP, HARS1, HCN4, HEXA, HFE, HGSNAT, HIBCH, HINT1, HJV, HK1, HLCS, HMGCL, HMGCS2, HNRNPA1, HNRNPA2B1, HNRNPDL, HNRNPU, HOXA1, HOXD10, HPD, HRAS, HSD17B10, HSD17B4, HSPB1, HSPB3, HSPB8, HTRA2, HTT, IBA57, IDS, IDUA, IFRD1, IGHMBP2, INPP5K, INSRR, IREB2, IRF2BPL, ISCA1, ISCA2, ISCU, ITGA7, ITGA9, IVD, KARS1, KBTBD13, KCNA1, KCNA2, KCNE1, KCNE2, KCNE3, KCNH2, KCNJ12, KCNJ16, KCNJ18, KCNJ2, KCNJ3, KCNJ5, KCNK4, KCNQ1, KCNQ2, KDM6B, KHK, KIF1A, KIF21A, KIF5A, KLHL40, KLHL41, KLHL9, KY, L2HGDH, LAMA2, LAMB2, LAMP2, LARGE1, LAS1L, LDB3, LDHA, LDHB, LDHC, LGI4, LIMS2, LIPT1, LITAF, LMBRD1, LMNA, LMOD3, LNPK, LPIN1, LRP4, LRPPRC, LRSAM1, LYRM7, LYZ, MAB21L1, MAN2B1, MANBA, MAP3K20, MAPK8IP3, MAPT, MAT1A, MATR3, MCCC1, MCCC2, MCM3AP, MCOLN1, MED25, MEGF10, MFN2, MFSD8, MGAT2, MGME1, MICU1, MLYCD, MMAA, MMAB, MMACHC, MMADHC, MMUT, MOCOS, MOCS1, MOCS2, MOGS, MPDU1, MPI, MPLKIP, MPV17, MSTN, MTAP, MTHFR, MTM1, MTMR2, MTO1, MTR, MTRR, MUSK, MVK, MYBPC1, MYBPC3, MYF6, MYH14, MYH15, MYH2, MYH3, MYH7, MYH8, MYL1, MYL2, MYL3, MYLK2, MYO18B, MYO9A, MYOT, MYPN, NACC1, NADK2, NAGLU, NAGS, NALCN, NDRG1, NDUFA1, NDUFA10, NDUFA11, NDUFA12, NDUFA2, NDUFA9, NDUFAF1, NDUFAF2, NDUFAF3, NDUFAF4, NDUFAF5, NDUFAF6, NDUFB11, NDUFB3, NDUFB9, NDUFS1, NDUFS2, NDUFS3, NDUFS4, NDUFS6, NDUFS7, NDUFS8, NDUFV1, NDUFV2, NEB, NEFH, NEFL, NEK1, NEK9, NEU1, NEUROD2, NFU1, NGF, NGLY1, NHLRC1, NIPA1, NOL3, NOTCH3, NTRK1, NUBPL, NUP214, NUP88, NUS1, OAT, OPA1, OPA3, OPTN, ORAI1, OTC, OTUD6B, P4HTM, PABPN1, PACS2, PAK1, PC, PCBD1, PCK1, PDGFRB, PDHA1, PDHB, PDHX, PDK3, PDP1, PDSS1, PDSS2, PDXK, PEPD, PET100, PEX1, PEX10, PEX11B, PEX12, PEX13, PEX14, PEX16, PEX19, PEX2, PEX26, PEX3, PEX5, PEX6, PEX7, PFKM, PFN1, PGAM2, PGK1, PGM1, PHGDH, PHKA1, PHKA2, PHKB, PHKG2, PHOX2A, PHYH, PIEZO2, PIGM, PIGS, PIP5K1C, PLA2G6, PLAA, PLEC, PLEKHG5, PLG, PLOD3, PMM2, PMP22, PMPCB, PNP, PNPLA2, PNPLA6, PNPLA8, POGLUT1, POLG, POLG2, POMGNT1, POMGNT2, POMK, POMT1, POMT2, POPDC1, POR, PPM1D, PPP2R3C, PPT1, PREPL, PRKAG2, PRKG2, PRNP, PRODH, PRPH, PRPH2, PRPS1, PRX, PSMB4, PSMB8, PSMB9, PSMD12, PSPH, PTS, PUS1, PYGL, PYGM, PYROXD1, QDPR, RAB7A, RAPSN, RBCK1, RBM28, REEP1, RFT1, RNASEH1, RNF113A, RNF13, RNF170, RORB, RPIA, RPS23, RRM2B, RXYLT1, RYR1, RYR2, SALL4, SARS2, SBF1, SBF2, SCN11A, SCN1A, SCN1B, SCN3B, SCN4A, SCN4B, SCN5A, SCN9A, SCO1, SCO2, SCYL1, SDHA, SDHAF1, SDHD, SECISBP2, SELENON, SERAC1, SET, SETX, SGCA, SGCB, SGCD, SGCE, SGCG, SGSH, SH3TC2, SIGMAR1, SIL1, SLC12A6, SLC13A3, SLC17A5, SLC18A3, SLC22A5, SLC25A1, SLC25A12, SLC25A13, SLC25A15, SLC25A20, SLC25A3, SLC25A32, SLC25A4, SLC25A42, SLC2A2, SLC30A9, SLC35A1, SLC35A2, SLC35C1, SLC37A4, SLC39A8, SLC3A1, SLC40A1, SLC45A1, SLC4A1, SLC5A7, SLC6A8, SLC7A7, SMCHD1, SMN1, SMN2, SNAP25, SOD1, SOX10, SOX15, SPAST, SPEG, SPG11, SPTBN4, SPTLC1, SPTLC2, SQSTM1, SSR4, STAC3, STIM1, STT3A, STT3B, SUCLA2, SUCLG1, SUGCT, SUMF1, SUOX, SURF1, SYNE1, SYNE2, SYNJ1, SYT2, TACO1, TAF15, TALDO1, TARDBP, TBC1D23, TBCE, TBCK, TBK1, TBX5, TCAP, TCF20, TDP1, TFAM, TFG, TGFB1, TIA1, TK2, TMEM126B, TMEM165, TMEM43, TMEM70, TNNI2, TNNT1, TNNT2, TNNT3, TNPO3, TOP3A, TOR1AIP1, TPI1, TPM1, TPM2, TPM3, TPP1, TRAF7, TRAK1, TRAPPC11, TRDN, TREM2, TRIM2, TRIM32, TRIP4, TRMT1, TRPV4, TRRAP, TTC19, TTN, TTR, TUBA4A, TUBB2B, TUBB3, TWNK, TYMP, UBA1, UBQLN2, UMPS, UNC13A, UPB1, UQCC2, UQCC3, UQCRB, UQCRC2, UQCRQ, UROC1, USP18, UTRN, VAPB, VCP, VEGFA, VIPAS39, VMA12, VMA21, VMA22, VPS33B, VPS54, VRK1, XDH, XK, YARS1, YARS2, ZBTB42, ZC4H2, ZMPSTE24
